Paper: PMC10121712 (part 13 of 38)
Source: Rummagene, which extracts columns of genes from supplementary tables. Genes are given as human symbols even where the study used another organism, and not in the table's order.

Column: 41467_2023_37437_MOESM11_ESM.xlsx-Microglia_2_8-Unnamed_0
Caption: compared to all other cell states in the same cell type (Supplementary Datasets 7, **8**)  Supplementary Dataset 8
Genes (1114): AADAT ABCA2 ABCA8 ABCC2 ABCC4 ABHD3 ABTB2 ACADSB ACAP3 ACBD6 ACER2 ACTR3C ADAM12 ADAM22 ADAM28 ADAMTS18 ADAMTSL3 ADAR ADARB2 ADCY5 ADCY7 ADD3 ADGRG1 ADGRL3 ADI1 ADIPOR2 ADPRHL1 ADPRS ADSS2 AGAP1 AHCTF1 AIDA AIF1L AK3 AK5 AKAP13 AKAP6 ALAS1 ALCAM ALDH3A2 AMER2 ANAPC16 ANAPC7 ANK2 ANK3 ANKAR ANKMY2 ANKRD12 ANKRD18A ANKRD44 ANKS1B ANLN ANO4 ANXA1 AOAH AOPEP AP4B1 APBB2 APLP1 APOLD1 APP ARAP2 ARFGEF3 ARHGAP12 ARHGAP21 ARHGAP22 ARHGAP24 ARHGAP26 ARHGAP35 ARHGAP5 ARL6IP5 ARPP21 ASAP2 ASB6 ASNS ASPA ATF3 ATG4C ATG5 ATL1 ATP10B ATP2C1 ATP6V1C1 ATP8A1 ATP8B4 ATP9A ATPSCKMT AXL AZI2 AZIN1 B3GAT1 BAALC BACE2 BAG3 BAZ2A BBS9 BBX BCAR1 BCAS1 BHLHE41 BID BLOC1S2 BLTP1 BMP2K BOK BRIX1 BRWD3 BST2 C10orf90 C12orf76 C14orf132 C17orf67 C21orf91 C2orf69 C2orf72 C9orf153 CA2 CACNA2D1 CACYBP CADM2 CALD1 CALN1 CAMK1D CARNS1 CARS1 CASP1 CASP5 CASP7 CBR1 CCDC117 CCDC138 CCDC194 CCDC59 CCDC81 CCDC88A CCDC90B CCM2 CCND3 CCP110 CCT3 CCT4 CCT5 CD22 CD74 CD86 CDC25B CDC42BPA CDC42SE2 CDH19 CDH2 CDH20 CDK17 CDK18 CDK19 CDK2AP2 CDKL1 CELF2 CEP97 CERCAM CERS6 CFAP161 CFAP251 CFAP70 CFLAR CGAS CHCHD10 CHORDC1 CHRNA5 CHST11 CHST3 CLASP2 CLCN4 CLDND1 CLEC7A CLIC2 CLIC4 CLIP2 CLIP4 CLK3 CLMN CLNS1A CMKLR1 CNDP1 CNDP2 CNKSR3 CNOT4 CNOT6L CNP CNST CNTN2 CNTNAP4 COBL COL16A1 COL4A5 COL9A2 COLGALT2 COMMD2 COPA COPS2 CORO2B COX19 CPEB1 CPOX CRLF3 CRPPA CRTAC1 CRTC3 CRYAB CRYZ CSF1 CSF1R CSF2RA CSF3R CSGALNACT1 CSMD2 CTNNA2 CTNNA3 CTNND2 CTSB CTSZ CTTN CTTNBP2NL CUTA CWF19L2 CXXC4 CYFIP1 CYP39A1 CYP7B1 DAAM2 DAPK2 DAZAP1 DCAF6 DCDC1 DCLK2 DCP2 DDIT3 DDX3Y DEDD2 DENND2A DENND3 DGKI DHX34 DICER1 DIP2C DIXDC1 DLC1 DLG1 DLG2 DLL1 DMD DNAH12 DNAJA1 DNAJA4 DNAJB1 DNAJB2 DNAJB6 DNAJC24 DNAJC6 DNAJC7 DNER DNM3 DNTTIP2 DOCK1 DOCK10 DOCK4 DOCK9 DOHH DPH3 DPP6 DPYSL2 DPYSL5 DRC8 DSCAML1 DSEL DST DUSP10 DYNC1I1 DYNC1LI2 DYSF E2F4 EARS2 EBF4 ECE1 ECHS1 EDIL3 EEIG1 EFCAB13 EFCAB7 EFHD1 EFNB2 EFR3B EIF1AD EIF2AK2 EIF2S2 EIF2S3B EIF5 EIF5B ELAPOR1 ELAPOR2 ELAVL3 ELAVL4 ELOVL5 ELOVL7 ELP4 EML1 ENAH ENDOD1 ENGASE ENOX1 ENPP2 ENTPD1 EPB41L2 ERBB3 ERBB4 ERBIN ERMN ETV6 EWSR1 EXOC5 EXOC6B EYA3 FA2H FAM107B FAM124A FAM135B FAM13C FAM171A1 FAM177B FAM222A FAN1 FANCL FAT4 FAXDC2 FBXL7 FBXO32 FEZ1 FEZ2 FGD2 FGF1 FGFR1 FGFR2 FIGN FKBP4 FKBP5 FLNA FNDC3B FOLH1 FOXN3 FRK FRMD3 FRMD4A FRMD5 FRYL FUT8 FUT9 FXR1 FYB1 G0S2 GAB3 GALK2 GALNT13 GALNT15 GALNT2 GAMT GATM GCFC2 GCH1 GCLC GCNA GFPT2 GKAP1 GLRX3 GLS GLTP GLYATL2 GMCL1 GNA15 GNAI1 GNAO1 GNG2 GOLGA3 GOLGA7 GPBP1 GPC5 GPHN GPHRB GPM6B GPN1 GPR37 GPRASP3 GPRC5B GPT2 GRB10 GRB2 GREB1L GREM1 GRIA2 GRIA4 GRID1 GRID2 GRK4 GRM3 GTF3C3 GYS1 HAPLN2 HAVCR2 HBS1L HDX HEATR5B HECW2 HELZ2 HEPACAM HERC4 HHIP HIBCH HIKESHI HIP1 HIP1R HIPK1 HIVEP3 HLA-DPB1 HMGB1 HMOX1 HNRNPU HPRT1 HS3ST4 HS3ST5 HSP90AA1 HSP90AB1 HSPA4 HSPA4L HSPA6 HSPA8 HSPA9 HSPB1 HSPD1 HSPE1-MOB4 HSPH1 HTATIP2 HUS1 IARS1 ICA1L IER5 IFI6 IFIH1 IFIT3 IFT88 IGSF21 IL10RA IL12RB2 IL13RA1 IL17RB IL18 IL1RAPL1 IL20RB IMPDH2 INF2 INPP5A INPP5D IQCK IRAK1 IRF2BP1 ISCA2 ISG15 ITGA2 ITGB1BP1 ITGB3BP ITGB8 ITM2B ITPRID2 JAKMIP2 JAKMIP3 JAM3 JMJD6 KANK1 KANSL1L KATNAL2 KAZN KBTBD12 KCNH8 KCNIP1 KCNIP3 KCNJ10 KCNJ2 KCNK1 KCNK13 KCNQ2 KCNQ3 KCTD3 KCTD8 KDM5A KHDRBS1 KHDRBS3 KIAA0586 KIAA0930 KIAA1755 KIF13A KIF13B KIF1B KIF5C KIF6 KIRREL3 KIZ KLF2 KLHL21 KLHL25 KLHL3 KLHL32 KLHL4 KLHL5 KLHL6 KTN1 LAMP2 LARP4 LARP6 LCP1 LDLRAD3 LDLRAD4 LDLRAP1 LGALS1 LHFPL3 LIFR LIMCH1 LIMD1 LMTK1 LONP1 LONRF3 LPAR6 LPGAT1 LRIG1 LRMDA LRP1B LRP2 LRRC1 LRRC63 LRRC7 LRRK1 LRRTM3 LSAMP LSS LY6E MAFF MAGI2 MAGI3 MAIP1 MAL MAML2 MAML3 MANBA MAP2K1 MAP2K5 MAP3K3 MAP3K8 MAP4K5 MAP7 MAPK14 MAPK6 MAPT MARK3 MAT2A MATN2 MATR3 MBNL2 MBOAT2 MBOAT7 MCU MDGA2 MECP2 MEF2A MEGF10 MEIS2 METTL16 METTL21A MFAP3 MFAP3L MFSD1 MGAT4A MIB1 MICAL3 MID1IP1 MITD1 MKNK2 MLH1 MLKL MND1 MOBP MOCS2 MOG MOK MORC4 MORF4L2 MOXD1 MPDZ MPHOSPH8 MPZL1 MRPL1 MRPL18 MRPL43 MRPS6 MS4A6A MSN MST1 MT-CO1 MT-CO3 MTHFD2L MTMR2 MTMR7 MVB12B MYBL1 MYO1D MYO6 MYRF MYRIP N4BP2L2 NAA16 NALCN NAV3 NCAM1 NCAM2 NCAPH NCF1 NCKAP5 NCOA3 NCSTN NDFIP2 NDRG1 NDRG2 NDUFB4 NECTIN1 NEDD4L NEO1 NFASC NFAT5 NFIB NFKB1 NFKB2 NFKBIZ NHSL1 NKAIN1 NKAIN2 NKRF NKX6-2 NLGN1 NOC2L NOP10 NOP56 NOP58 NOTCH1 NOVA1 NPAS3 NPTX2 NR2F6 NR3C1 NRXN3 NSMCE2 NSUN6 NTM NUDC NUDT9 NUMB NWD1 NXPE3 OAS2 OAT OFD1 OGT OLIG1 OPA1 OSBP2 OTUD7A OTUD7B OTULIN OTULINL OXR1 P3H2 P4HA1 P4HA2 PAFAH2 PAK5 PALD1 PALM2AKAP2 PAN3 PARD3 PARP12 PARP9 PCBD1 PCDH10 PCDH17 PCDH9 PCED1B PCGF5 PCNX2 PCSK6 PDE1C PDE4B PDE4DIP PDE8A PDIA6 PDZD2 PEA15 PELI1 PEX5L PGAP1 PGBD5 PGM5 PHACTR3 PHC2 PHF8 PHGDH PHLDB1 PHLPP1 PHTF1 PHYHIPL PI4K2B PICALM PIEZO2 PIGT PIK3R1 PIP4K2A PKD1 PKDCC PKN2 PKN3 PKP4 PLA2G4A PLA2G4C PLAAT3 PLAUR PLCB2 PLCL2 PLD5 PLD6 PLEK PLEKHA8 PLEKHB1 PLEKHH1 PLIN3 PLOD1 PLOD3 PLPPR1 PLRG1 PMP2 PMP22 PMVK PNLDC1 PNPLA8 PNPT1 POLB POLR2F POLR2J POU3F3 PPFIA2 PPIC PPID PPIL6 PPM1H PPME1 PPP1CC PPP1R11 PPP1R15A PPP1R16B PPP1R9A PPP2CB PPP2R1B PPP2R2B PPP2R2C PPP2R5C PPP4R2 PRDX1 PREX1 PRIMA1 PRKACB PRKAG2 PRKD1 PRKD2 PRKD3 PRKN PRMT3 PRNP PRPF31 PRR5L PRUNE2 PSAT1 PSMD11 PTGER4 PTGES3 PTN PTOV1 PTP4A2 PTPN13 PTPRC PTPRD PTPRK PTPRS PUM3 PWWP2A PXK QDPR RAB11FIP4 RAB30 RAB39A RAB3IP RAB40B RAD9B RAI14 RALGAPA1 RALGDS RANBP3 RANGAP1 RAPGEF3 RAPGEF5 RASGEF1C RASGRF2 RASSF8 RBM28 RCAN2 RCSD1 RDX RELN RETREG1 RFC4 RFFL RFTN2 RFX2 RGCC RGN RHBDD1 RHBDF2 RHOBTB3 RHOU RIF1 RIGI RIMOC1 RIN3 RIPK2 RNF144A RNF150 RNF185 RNF220 RNF6 RNH1 ROBO1 ROR1 RTN4 RUNX1 RUVBL2 RYBP SAMD9 SAMTOR SASH1 SCARB2 SCD5 SCRIB SDR39U1 SELENOW SEMA3C SEMA6A SEPTIN7 SEPTIN8 SERHL2 SERPINH1 SESN3 SESTD1 SEZ6L SFR1 SGCD SGIP1 SH3D19 SH3GL3 SH3TC2 SHANK3 SHC4 SHMT2 SHROOM1 SHROOM4 SIK3 SIRT2 SIRT6 SKIC8 SLA SLA2 SLAIN1 SLBP SLC12A2 SLC22A15 SLC24A2 SLC25A27 SLC25A53 SLC27A4 SLC2A5 SLC31A2 SLC38A1 SLC38A6 SLC3A2 SLC43A2 SLC44A1 SLC45A3 SLC48A1 SLC4A2 SLC5A11 SLC6A15 SLC6A8 SLC7A11 SLCO1A2 SLCO2B1 SLCO3A1 SLIRP SMAD1 SMARCAD1 SMC5 SMIM29 SMOC1 SNAP23 SNRPD2 SNRPF SNX29 SNX3 SOBP SOD1 SORBS1 SORL1 SOS1 SOX10 SOX2 SOX8 SPART SPATS2L SPECC1 SPINDOC SPOCK1 SPOCK3 SPTBN1 SPTLC2 SQOR SQSTM1 SRCIN1 SRGAP1 SRGAP2 SRGAP2B SRGAP3 SRP19 SRPK2 SS18L2 SSH2 SSNA1 SSRP1 ST13 ST18 ST6GAL1 ST7L ST8SIA4 STAG1 STAMBP STAT2 STIP1 STK39 STOML2 STPG1 STXBP4 STXBP6 SUGT1 SULT1C2 SUN2 SUPT7L SUSD6 SVEP1 SVIP SYNDIG1 SYNJ2 SYT9 TACC1 TAFA5 TANK TAOK3 TARS1 TARS3 TBC1D12 TBC1D2 TBC1D22A TBC1D32 TBC1D9 TBCE TBXAS1 TCEA2 TCEAL4 TCEAL9 TCP1 TCP11L2 TCTN1 TECPR2 TECR TF TGFA THAP3 THRA TJP1 TLE4 TLL2 TLN2 TMCC2 TMED5 TMEFF2 TMEM132C TMEM144 TMEM230 TMEM235 TMEM243 TMEM38B TMEM79 TMTC2 TMTC3 TNFRSF1B TNKS TNRC6C TNS1 TNS2 TNXB TOB1 TP53BP1 TP53TG5 TPD52L1 TPD52L2 TRA2B TRAF2 TRAF3 TRAM2 TRERF1 TRIM14 TRIM2 TRIM26 TRIM9 TRIP11 TRMT11 TRPC5 TSEN15 TSHZ1 TSNARE1 TSPAN5 TTBK1 TTC7A TTLL7 TUBB4B TYRO3 U2SURP UBB UBC UBE2B UBE2D2 UBE2D3 UBE2L6 UBE2S UBE4A UBR2 UFL1 UGT8 UNC5C UPP2 USP20 USP24 USP31 USP45 USP47 USP49 USP53 USP54 USPL1 UTP23 VEGFA VWA1 WARS1 WDPCP WDR59 WDR6 WHRN XAF1 XPNPEP3 XPO1 XPOT YARS1 ZBTB11 ZC3HAV1 ZCCHC2 ZCCHC24 ZDHHC11B ZDHHC15 ZDHHC20 ZDHHC9 ZFAND2A ZFHX3 ZFHX4 ZFP36L2 ZFTRAF1 ZHX2 ZIC1 ZMAT3 ZNF135 ZNF280C ZNF281 ZNF365 ZNF382 ZNF397 ZNF462 ZNF473 ZNF483 ZNF521 ZNF536 ZNF610 ZNF680 ZNF704 ZNF706 ZNF710 ZNF83 ZNF98 ZSCAN31

Column: 41467_2023_37437_MOESM11_ESM.xlsx-Microglia_2_all-Unnamed_0
Caption: compared to all other cell states in the same cell type (Supplementary Datasets 7, **8**)  Supplementary Dataset 8
Genes (976): ABCA2 ABCA8 ABCB4 ABCC3 ABCC4 ABHD4 ABLIM3 ACER3 ACOT11 ACSL1 ACTN1 ADAM19 ADAM22 ADAM23 ADAM28 ADAMTS15 ADAMTSL2 ADARB2 ADD3 ADGRE2 ADGRG1 ADGRG6 ADGRL2 ADGRL3 AFF3 AGAP1 AGAP3 AGPAT4 AHI1 AIDA AK5 AKAP6 AKNA ALG13 AMER2 ANK2 ANK3 ANKRD18A ANKRD36B ANKRD44 ANKS1B ANLN ANO4 ANTXR2 ANXA1 ANXA2 AOAH AP2A2 APBB2 APCDD1 APMAP APOC1 APOE APOLD1 APP APPL2 ARFGEF3 ARGLU1 ARHGAP10 ARHGAP15 ARHGAP18 ARHGAP22 ARHGAP24 ARHGEF37 ARHGEF4 ARHGEF6 ARID1B ARID3B ARID4A ARID5B ARL15 ASAP1 ASPA ASRGL1 ATF7IP ATG4C ATG7 ATM ATP10B ATP1B3 ATXN1 AZI2 B3GAT1 B3GAT3 BAALC BACH2 BANK1 BCAR3 BCAS1 BCL6 BCO2 BHLHE41 BICD1 BLNK BLTP3B BMPR1B BRIP1 C10orf90 C12orf42 C1orf21 C2CD2 C2CD5 CA2 CA8 CACNA1A CACNA1C CACNA2D1 CACNA2D3 CACNB4 CADM1 CADM2 CADPS2 CALM3 CALR CAPN2 CARMIL1 CC2D2B CCDC170 CCDC24 CCDC50 CCDC88A CCND3 CCSER1 CD163 CD163L1 CD22 CD44 CD58 CD63 CD74 CD83 CD86 CDC42BPA CDC42SE2 CDCP1 CDH19 CDH20 CDH8 CDK14 CDK18 CDKN1A CDYL CECR2 CELF4 CEMIP2 CERS6 CFAP74 CGNL1 CHEK1 CHRM3 CHSY3 CIT CLCN5 CLEC12A CLEC9A CLIC4 CLIP4 CLMN CLTC CNDP1 CNOT2 CNTN1 CNTN2 CNTN4 CNTN5 CNTNAP2 CNTNAP4 CNTNAP5 COBL COL18A1 COL4A5 COLEC12 COLGALT2 COMT CORO2B CPA6 CPED1 CPM CPNE8 CPOX CR1 CREB5 CRTC3 CSF1R CSF2RA CSGALNACT1 CSGALNACT2 CSMD1 CSMD3 CTNNA2 CTNNA3 CTNND2 CTTN CTTNBP2 CXADR CXCL12 CXCR4 CYFIP1 CYP27A1 CYSLTR1 CYTH1 CYTL1 DAAM2 DAPK1 DAPK2 DCAF17 DCC DCLK2 DCP2 DDIT4 DDX5 DDX59 DEK DENND1A DEPTOR DGKI DICER1 DIP2A DIP2B DIP2C DLC1 DLG2 DLGAP1 DLGAP2 DMD DMXL2 DNAAF9 DNAJA4 DNAJB1 DNAJC1 DNAJC6 DOCK1 DOCK8 DOCK9 DOP1B DPP10 DPP6 DPYD DPYS DRAM1 DSC2 DSCAML1 DUSP1 DUSP16 DYSF ECHDC3 EDA2R EDIL3 EIF2AK2 EIPR1 ELAVL3 ELMO1 ELOVL6 EMB EMILIN2 EML1 EMP2 ENOSF1 ENOX1 ENPP2 ENPP3 ENTPD4 EPB41L2 EPC1 EPSTI1 ERBB4 ERMAP ESR1 ESYT2 ETS2 EYA2 EZH2 F13A1 FA2H FAM107B FAM110B FAM13C FAM171A1 FAM177B FAM20C FAM222A FANCL FARP1 FAXDC2 FBXL16 FBXL4 FBXL7 FBXW8 FCER1G FCGBP FCHO2 FER FEZ1 FEZ2 FGD4 FGF1 FGF13 FGF14 FGFR2 FGL1 FGL2 FIGN FKBP5 FMN1 FMN2 FMNL2 FNBP1L FNDC3B FNIP2 FOLH1 FOSL2 FOXN3 FOXP1 FOXP2 FPR3 FRMD4A FRMD4B FRMD5 FRMPD4 FRY FTH1 FTL FUT8 FYN GAB1 GABRB1 GABRB2 GADD45B GAK GALNT7 GALNTL6 GARNL3 GAS7 GASK1B GCH1 GCLC GCNT1 GGA1 GIMAP2 GIMAP4 GIMAP8 GK GK3 GLIS3 GLUL GMIP GNA13 GNAO1 GNB1 GNB4 GNLY GOLGA4 GPAT3 GPD2 GPM6B GPNMB GPR160 GPR34 GPR37 GPSM2 GRAMD4 GRB10 GRIA4 GRID1 GRID2 GRIN2B GRM3 GRM5 GRM7 GSDMB GSE1 GSTM3 GTF2A1 GUCY1A1 GUK1 H2AC6 H2BC18 HEATR5B HECTD2 HECW2 HHIP HIP1 HIP1R HIVEP1 HNMT HNRNPL HPCAL1 HPGDS HRH1 HS3ST4 HS3ST5 HS6ST1 HSP90AA1 HSP90AB1 HSP90B1 HSPA1A HSPA5 HSPA6 HSPBAP1 ICA1 IFI44 IFI44L IFNGR1 IGSF10 IGSF21 IL12RB2 IL13RA1 IL15 IL1RAPL1 IL4I1 IL6ST INF2 INPP5A INPP5D INSYN2A IQCJ-SCHIP1 IQGAP1 IQGAP2 IQSEC2 IRAG2 ITGA2 ITGA4 ITGA6 ITGAV ITGAX ITGB5 ITM2B ITPR2 ITSN1 JAKMIP2 JAM2 JUN JUND KATNIP KAZN KBTBD12 KBTBD8 KCNAB1 KCNAB2 KCND2 KCNE1 KCNH8 KCNIP4 KCNJ5 KCNMA1 KCNMB3 KCNQ5 KCTD16 KCTD8 KDM7A KHDRBS3 KIAA1755 KIAA1958 KIF13A KIF16B KIF1B KIF6 KIRREL3 KLHL32 KLHL4 LARP1 LCP2 LDB2 LDLR LDLRAD3 LGALS3 LILRA1 LIMCH1 LIMK2 LINGO2 LIPC LITAF LMBRD1 LMTK1 LONP2 LONRF3 LPAR5 LPCAT2 LPL LPXN LRBA LRMDA LRP1B LRP2 LRRC4C LRRC63 LRRC7 LRRC75A LRRFIP2 LRRK1 LRRTM3 LRRTM4 LSAMP LTC4S LY6E LYPLA1 MACROD2 MAF MAFB MAGI2 MAL MAML3 MAMLD1 MAP2 MAP4K4 MAP7 MAPK6 MAPT MAST2 MB21D2 MBP MBTD1 MCFD2 MCM9 MCOLN2 MCTP1 MDFIC MDGA2 MDM2 MDN1 MED13L MED14 MEF2A MEF2C MEGF10 MEIS2 MELK MET MFHAS1 MIA2 MICAL3 MICU3 MIIP MIS18BP1 MITF MKLN1 MLLT3 MLYCD MMRN1 MOB1B MOBP MORF4L2 MPDZ MPP1 MPPE1 MPZL1 MRC1 MRPL18 MRTFA MS4A4A MS4A4E MT-CO1 MT-CO3 MT-ND1 MTBP MTMR10 MTMR14 MTURN MVB12B MX1 MXD4 MYADM MYCBP2 MYO10 MYO1D MYO1E MYO5A MYO9B NALCN NALF1 NAMPT NAV1 NAV3 NBL1 NCAM1 NCAM2 NCKAP1L NCOA2 NCOA3 NCOA7 NEBL NECAB1 NEGR1 NELL2 NEURL2 NF1 NFASC NFE2L2 NFX1 NKAIN2 NLGN1 NLRP1 NLRP3 NPAS2 NPY1R NR4A3 NRG3 NRXN1 NRXN3 NSL1 NSMAF NTM NTRK2 NUDT3 NUP210 NUP62CL NUPR1 OGFRL1 OLFM3 OPCML OSBPL1A OSBPL6 OTUD7A OTUD7B OTULINL OXR1 P2RY12 P2RY13 P4HA1 P4HB PADI2 PAICS PAK1 PALD1 PALM2AKAP2 PAPLN PAPSS2 PARD3 PCDH7 PCDH9 PCNX2 PCSK6 PDE10A PDE1C PDE3B PDE4B PDE7B PDE8A PDIA3 PDIA6 PDPN PDXK PELI2 PEX5L PGBD5 PGCKA1 PGM5 PHACTR3 PHLDB1 PHLPP1 PICALM PIGG PIP5K1B PITPNB PKDCC PKN2 PKP4 PLAT PLAUR PLCL2 PLCXD3 PLD3 PLD4 PLD5 PLEKHA6 PLEKHG1 PLEKHH1 PLIN2 PLP1 PLPPR1 PLXNC1 PMP22 PNKD POLR2F POU3F3 PPARG PPFIA2 PPM1H PPP1R13L PPP1R15A PPP1R16B PPP1R9A PPP2R2B PPP6R2 PRDM11 PREX1 PRIMA1 PRKCE PRKD1 PRKD3 PRKN PROX2 PRR5L PRUNE2 PSAT1 PSIP1 PSMA1 PTAFR PTCHD4 PTCRA PTGER4 PTGES3 PTPN14 PTPN7 PTPRB PTPRC PTPRD PTPRE PTPRK PXK RAB27A RAB30 RALYL RAP1GAP2 RAPGEF5 RAPGEF6 RASGEF1C RASGRF2 RASSF8 RBFOX1 RBM43 RBM47 RCAN2 RCBTB2 RCSD1 RETREG1 RFTN2 RFX2 RFX3 RGCC RGS1 RGS10 RGS16 RGS18 RGS2 RGS7 RHOB RHOBTB3 RNF125 RNF144A RNF149 RNF220 ROBO2 ROR1 RPL10A RPL14 RPL19 RPL23A RPL35 RPLP2 RPS23 RUFY3 RUNX1 RUNX2 RUNX3 RYR2 SAE1 SAMD4A SAP30L SASH1 SAT1 SCD5 SDC2 SDK1 SEC31A SEL1L3 SELENOP SELPLG SEMA3B SEMA6A SERPINE1 SESN1 SESTD1 SFT2D2 SGIP1 SGK1 SH3BP5 SH3D19 SH3GL3 SH3KBP1 SH3PXD2A SH3TC2 SHANK2 SHROOM4 SIGLEC1 SIGLEC9 SIL1 SKAP2 SLC11A1 SLC15A2 SLC16A10 SLC18A1 SLC22A15 SLC22A23 SLC24A2 SLC2A3 SLC31A1 SLC31A2 SLC35B2 SLC35E3 SLC35G1 SLC38A6 SLC39A10 SLC3A2 SLC40A1 SLC44A1 SLC47A1 SLC4A7 SLC5A11 SLC7A1 SLC9A9 SLCO1A2 SLCO3A1 SMAD2 SMAP2 SMARCA1 SMIM35 SMOC1 SMS SNAI3 SNTG1 SNX18 SNX22 SNX8 SOBP SORBS1 SORBS3 SORL1 SOX10 SPART SPATS2L SPG7 SPIRE1 SPOCK1 SPOCK3 SPON1 SPP1 SPTLC2 SRCIN1 SREBF2 SRGAP1 SRGAP2 SRGAP2B SRGAP3 SRGN SRSF1 SSBP2 SSH2 SSPN ST18 ST6GAL1 ST6GALNAC3 ST8SIA4 STAB1 STAG2 STAMBPL1 STARD13 STK17A STK24 STK39 STMN2 STOX2 STRADB STX7 STXBP6 SUSD3 SYCP2L SYN3 SYNDIG1 SYNJ2 SYT1 SYTL3 TAB2 TADA1 TAFA4 TAFA5 TANC1 TANC2 TBC1D2 TBC1D22A TBC1D5 TENM4 TF TFDP1 TGFBI TGFBR2 TGM1 THEM4 THEMIS2 TIAM1 TIAM2 TIPE3 TK1 TLN2 TLR10 TMCC3 TMEFF2 TMEM132D TMEM144 TMEM156 TMEM71 TMEM98 TMIGD3 TMT1A TMTC2 TNS1 TOP6BL TOX TP53INP1 TPRG1 TRAF3 TRAF3IP3 TRANK1 TRHDE TRIM14 TRIM2 TRIM35 TRIM9 TSPAN5 TTLL4 TTLL7 TUBB4B TYMP TYRO3 UBAP2 UBC UBE2D2 UBE4B UGCG ULK2 UNC5C UNC93B1 USP24 USP53 USP54 UTP4 UVRAG VAV3 VIM VPS13C VPS53 VSIR WDR6 WHRN WIPF3 XAF1 XKR4 XYLB XYLT1 YBX3 YWHAG ZBTB20 ZBTB34 ZDHHC11B ZDHHC21 ZDHHC9 ZFHX4 ZFP36 ZFP36L2 ZHX2 ZMAT3 ZNF117 ZNF34 ZNF365 ZNF385B ZNF454 ZNF462 ZNF521 ZNF536 ZNF652 ZNF704 ZNF711 ZNF721 ZNF804A ZNRF2 ZNRF3

Column: 41467_2023_37437_MOESM11_ESM.xlsx-Microglia_3_7-Unnamed_0
Caption: compared to all other cell states in the same cell type (Supplementary Datasets 7, **8**)  Supplementary Dataset 8
Genes (1394): AAAS ABCA1 ABCA7 ABCB10 ABHD3 ABI1 ABL2 ACACB ACER2 ACOT11 ACOT7 ACSL1 ACSL4 ACTL6A ACVR2B ACYP1 ADAM10 ADAM28 ADCY3 ADCY6 ADCY9 ADD3 ADGRA3 ADGRE1 ADGRE2 ADGRG1 ADK AFG2A AGAP1 AGFG1 AGPAT5 AHI1 AKNA AKT3 ALDH7A1 ALKBH4 ALMS1 ALOX5 AMOTL1 ANAPC5 ANAPC7 ANKDD1A ANKH ANKLE2 ANKRD23 ANKRD26 ANKRD28 ANKRD36 ANKRD36B ANKRD36C ANKRD7 ANKS1A ANKUB1 ANLN ANO10 ANO6 ANP32B ANP32E ANXA1 AP1M1 AP3M2 APMAP APOLD1 APP ARHGAP10 ARHGAP11A ARHGAP12 ARHGAP15 ARHGAP20 ARHGAP24 ARHGAP25 ARHGAP26 ARHGAP31 ARHGAP33 ARHGAP5 ARIH1 ARL6IP6 ARMC1 ARRB2 ARRDC5 ASB1 ASF1B ASH2L ASPH ASPM ASPN ASRGL1 ASTN2 ATAD2 ATAD5 ATF6 ATG3 ATL2 ATL3 ATP11A ATP23 ATP2B4 ATP6V0A1 ATRX AUNIP AURKA B3GLCT B3GNT5 B4GALT1 BABAM2 BACE1 BACE2 BACH1 BARD1 BASP1 BAZ1B BCL6 BCL7B BDH1 BET1L BHLHE41 BICD1 BIN1 BLM BMP2K BNC2 BRCA1 BRCA2 BRI3BP BRIP1 BRME1 BRWD3 BTBD19 BTG2 BUB1 BUB1B C18orf54 C1QC C1orf21 C21orf58 C2CD3 C2orf69 C3 C5 C5orf34 CACNA2D3 CAD CAMK1 CAMK1D CAND1 CAND2 CARM1 CASK CASP1 CASP4 CASP8AP2 CBFB CBR3 CBX5 CCDC134 CCDC137 CCDC138 CCDC14 CCDC146 CCDC15 CCDC150 CCDC171 CCDC18 CCDC43 CCDC7 CCDC73 CCDC77 CCDC88A CCM2 CCNA2 CCNB1 CCNB2 CCND2 CCND3 CCNE1 CCNE2 CCNF CCNL1 CCNQ CCP110 CCSAP CCSER2 CD14 CD37 CD53 CD55 CD58 CD74 CD83 CD84 CDC27 CDC7 CDC73 CDCA2 CDCA4 CDCA8 CDH23 CDIN1 CDK14 CDK19 CDK5RAP2 CDKAL1 CDKL1 CDKN1A CDKN2A CDKN2C CDKN3 CDT1 CDYL2 CEBPD CENPA CENPC CENPE CENPF CENPH CENPI CENPK CENPL CENPN CENPO CENPP CENPQ CENPU CEP112 CEP128 CEP131 CEP152 CEP192 CEP295 CEP41 CEP43 CEP44 CEP57 CEP57L1 CEP70 CEP72 CEP78 CEP85 CEP89 CEP97 CERS6 CFAP44 CFLAR CGAS CH25H CHAF1A CHAF1B CHCHD3 CHD1 CHD2 CHD7 CHEK1 CHEK2 CHPT1 CHST11 CHTF18 CIP2A CIRBP CIT CKAP2 CKAP5 CKS1B CKS2 CLEC19A CLOCK CLSPN CMC2 CMTM4 CMTM6 CNOT1 CNOT10 CNOT2 CNOT6L CNTLN CNTRL COA1 COLGALT1 COMT COPS9 COQ2 CPAP CPEB4 CPLANE1 CPSF3 CR1L CREB5 CREM CSE1L CSF1R CSF2RB CSGALNACT2 CSMD3 CSNK1A1 CTBP2 CTCF CTDSPL CTDSPL2 CTNNAL1 CTNNBIP1 CTPS1 CTSB CTSC CUL1 CX3CR1 CXXC1 CYLD CYRIB CYTH4 DAB2IP DAG1 DARS2 DBF4 DBF4B DCAF12 DCAF16 DCAKD DCK DCPS DCUN1D2 DCUN1D4 DDB2 DDX10 DDX11 DDX21 DDX39A DDX46 DEK DENND1B DENND3 DEPDC1B DERL3 DGKH DGLUCY DHFR DHRS4L2 DHRS7B DHX35 DHX8 DIAPH1 DIAPH3 DLEU7 DLG1 DLG5 DMC1 DNA2 DNAJC1 DNAJC13 DNAJC9 DNMT1 DNMT3B DOCK3 DOK3 DONSON DPY19L4 DPYSL2 DRC8 DSCC1 DSN1 DTL DTYMK DUT DZIP1L E2F1 EAF2 EBI3 ECI1 ECT2 EEA1 EED EEIG2 EEPD1 EFCAB11 EHBP1 EHD4 EIF2AK2 EIF4G3 EIPR1 ELAVL3 ELF2 ELL2 EMC3 EML5 EML6 EMSY ENTPD5 EPB41L3 ERBIN ERC2 ERCC6L ERGIC1 ERI2 ESRRB ESRRG ETS2 ETV6 EVA1C EXO1 EXO5 EXOG EXOSC2 EXOSC8 EXOSC9 EXPH5 EXT1 EYA2 EZH2 FADS1 FADS2 FAF1 FAM110A FAM111A FAM151B FAM161A FAM184A FAM228B FAM76B FANCA FANCB FANCC FANCD2 FANCG FANCI FANCL FANCM FARP1 FBF1 FBN1 FBXL20 FBXO22 FBXO5 FCER1G FCGR1A FCGR2A FCGR3A FCGRT FDPS FERMT3 FEZ2 FGD1 FHL1 FIGNL1 FIRRM FLVCR2 FMN1 FMNL1 FOXG1 FOXM1 FOXO3 FOXP1 FOXRED1 FPR1 FRYL FSD1L FTH1 FUS FZR1 G2E3 GAB3 GALM GALNT12 GALNT8 GAREM1 GAS2L3 GAS6 GAS7 GBE1 GCA GCNT1 GEN1 GGA2 GGH GGNBP2 GINS3 GINS4 GK GKAP1 GLE1 GLMN GLO1 GLRX GLS GMNN GMPR GMPS GNAQ GNB1L GNB4 GNG2 GNG7 GNPTAB GOLGA4 GOLIM4 GOLPH3 GPHN GPN1 GPR137C GPSM2 GRAMD1A GRB2 GSS GSTCD GUCY1B1 GUSB GXYLT1 H1-3 H2AC6 H2AX H2AZ1 H2AZ2 H2BC18 H4C3 HAAO HACD3 HADH HAUS1 HAUS2 HAUS5 HAUS8 HAVCR2 HCK HCLS1 HELLS HERC5 HIF1AN HIPK1 HIPK2 HIPK3 HIVEP2 HIVEP3 HLA-B HLA-DMB HLA-DPB1 HLA-DQB1 HLA-DRA HLA-DRB1 HLA-E HLTF HMGB2 HMGN2 HMGXB4 HMMR HNRNPD HNRNPH1 HNRNPU HNRNPUL1 HOMER1 HP1BP3 HRH2 HS3ST4 HSP90AA1 ICAM1 ICMT IDH2 IER2 IER3 IFI27L1 IKBKE IKZF2 IL17RA IL17RC IL1B IL4I1 IL4R ILF3 IMMP1L IMMT INCENP ING2 ING4 INO80E INSR INTS7 IPCEF1 IPO5 IPO9 IQGAP1 IQGAP2 IQGAP3 IRAK2 IRF8 ISOC1 ITGA9 ITGAV ITGAX ITGB2 ITGB3BP ITM2B ITPKC ITPR2 ITPR3 JADE1 JAK3 JAM2 JMJD1C JPT1 JPT2 KANK2 KATNAL1 KATNBL1 KCNAB2 KCNMA1 KCNQ3 KCNQ5 KDM1B KDM2B KDM4B KDM6B KDM7A KHDRBS1 KIAA0586 KIAA1328 KIAA1958 KIF11 KIF15 KIF18B KIF20B KIF22 KIF24 KIF26B KIF2A KIF2C KIF4A KLF6 KLHL2 KLHL22 KLHL5 KMO KMT2E KNL1 KNSTRN KNTC1 KPNA2 KSR1 L2HGDH LAIR1 LAP3 LARP1B LASP1 LCORL LIG1 LILRB1 LILRB4 LIMD1 LIMK2 LIN52 LIN54 LIN9 LMBR1L LMBRD1 LMNB1 LMNB2 LMO2 LMO7 LNPK LRMDA LRP11 LRR1 LRRC20 LRRC36 LRRC63 LRRCC1 LSM4 LTBR LYN M6PR MACF1 MACROD1 MACROH2A1 MACROH2A2 MAD2L1 MAGI1 MAGI3 MAML2 MAP2 MAP2K6 MAP3K21 MAP3K4 MAP3K6 MAPK9 MAPRE1 MARCHF1 MARCHF2 MAST2 MASTL MAX MAZ MBD2 MBNL1 MBOAT1 MBOAT2 MBP MCF2L MCFD2 MCL1 MCM10 MCM2 MCM3 MCM4 MCM5 MCM6 MCM7 MCM8 MCPH1 MCU MED1 MELK METTL15 METTL4 MFF MFGE8 MFHAS1 MFSD6 MGAT4A MICAL3 MICB MICU1 MID1 MIDN MIPEP MIS18BP1 MKNK1 MKS1 MLH1 MLXIPL MMP24OS MMS22L MND1 MNS1 MOB1B MPHOSPH9 MPRIP MRE11 MREG MRPS18B MRPS27 MS4A4E MSH2 MSH6 MSL3 MTBP MTCL2 MTHFD1 MTRF1 MXD3 MYBL1 MYEF2 MYO10 MYO19 MYPOP MZT2A MZT2B N4BP2L2 NABP1 NACA NADK2 NAIP NAMPT NAP1L1 NAP1L4 NASP NAV2 NAV3 NBPF20 NCAPD2 NCAPD3 NCAPG2 NCAPH NCF1 NCK2 NCKAP5 NDC1 NDE1 NDUFAF6 NECTIN2 NEDD1 NEDD4 NEMP1 NEMP2 NET1 NETO2 NEURL1B NFATC2IP NFIA NFIB NFIC NFKB1 NFKBIZ NHSL1 NHSL3 NIBAN1 NIPSNAP3B NOD1 NOP56 NOTCH2 NPAT NPL NPTXR NRM NSD2 NSD3 NSMCE2 NT5M NUCB2 NUCKS1 NUDT21 NUDT3 NUF2 NUMB NUP107 NUP155 NUP205 NUP210 NUP214 NUP50 NUP62CL NUSAP1 OAS2 ODF2 OGN OIP5 OLA1 OLR1 OPN3 ORC1 ORC6 OSBPL3 OTUD7A OXCT1 P2RY13 P2RY8 PABIR3 PABPC1 PAG1 PAICS PAK1 PALLD PANK1 PAQR4 PARD3 PARN PARP2 PARPBP PARVG PASK PAXBP1 PBX3 PCGF5 PCGF6 PCNA PCNT PDE4B PDE7A PDGFA PDGFB PDPN PDS5A PDS5B PELI1 PEX5L PFKFB3 PGAP1 PGBD5 PGP PHACTR2 PHACTR4 PHC2 PHF19 PHF7 PHIP PHLPP1 PHTF1 PHTF2 PHYKPL PI4KA PIAS2 PID1 PIDD1 PIEZO2 PIF1 PIK3AP1 PIK3R1 PIK3R5 PILRA PITPNA PITPNM2 PKN3 PKP4 PLAGL1 PLCG1 PLEK PLEKHA7 PLEKHH3 PLK4 PLSCR1 PLXNC1 PMFBP1 PNKD POC1A POC5 POLA1 POLA2 POLD1 POLD3 POLE POLE2 POLH POLQ POT1 POU2F2 PPARD PPIA PPM1D PPME1 PPP1CB PPP1R12A PPP1R12B PPP2R2A PPP2R3B PPP5C PRC1 PRELID2 PRELID3A PRIM1 PRIM2 PRIMPOL PRKAR2B PRKCB PRKDC PRKN PROS1 PRPS2 PRPSAP1 PRR11 PRR12 PRRG4 PRTFDC1 PSIP1 PSMC3IP PSMD14 PSPC1 PSRC1 PSTPIP2 PTBP2 PTMA PTMS PTPDC1 PTPN1 PTPN2 PTPN9 PTPRC PTPRE PTPRJ PUM2 PXN PYGL R3HDM1 RAB1A RABIF RABL6 RAC1 RACGAP1 RAD18 RAD21 RAD51AP1 RAD51B RAD54B RAD54L RALGPS2 RANBP9 RANGAP1 RAPGEF1 RAPGEF2 RASAL2 RASSF1 RASSF4 RASSF7 RBBP4 RBBP7 RBBP8 RBFOX2 RBL1 RBM14-RBM4 RBM15 RBM47 RDX RECQL4 REEP3 REL RELB REV1 REXO5 RFC1 RFC3 RFC4 RFC5 RFWD3 RFX1 RFX2 RFXAP RHBDF2 RHEB RIF1 RIN3 RMDN3 RMI1 RNF121 RNF13 RNF130 RNF144B RNF145 RNF149 RNF157 RNF168 RNF213 RNF217 RNF6 RNFT2 RNGTT ROCK1 RPA1 RPL10A RPL37 RPL5 RPN2 RPRD1B RPS6KA5 RRM1 RSRC1 RTKN2 RTN3 RTTN RUNX1 RUNX2 SAE1 SANBR SASS6 SAT1 SAT2 SCAI SCAPER SCD5 SCG5 SCIN SCLT1 SCMH1 SCML2 SDK1 SEC11A SEPTIN10 SEPTIN11 SEPTIN8 SERPINB1 SERPINB9 SERPINF1 SERPINI1 SESN3 SESTD1 SETBP1 SETD1A SETD5 SFI1 SFMBT1 SFMBT2 SGCD SGO1 SGO2 SH2B2 SH3BGR SH3BGRL SH3RF3 SH3TC1 SHCBP1 SHOC1 SIGLEC10 SIMC1 SINHCAF SIPA1L2 SKA2 SKP2 SLBP SLC11A1 SLC11A2 SLC12A8 SLC16A1 SLC16A3 SLC1A3 SLC1A4 SLC25A17 SLC25A24 SLC25A35 SLC25A37 SLC25A40 SLC2A9 SLC35D1 SLC37A4 SLC44A1 SLC7A1 SLC9D1 SLCO2B1 SLF1 SLF2 SLFN11 SLFN13 SLFNL1 SLX4IP SMAD6 SMAP2 SMARCA2 SMC1A SMC1B SMC2 SMC3 SMC4 SMC5 SMC6 SMCHD1 SMG6 SMIM13 SMIM19 SMN1 SMPD4 SMYD3 SMYD4 SNTB2 SNX24 SNX29 SOCS3 SP1 SP110 SP3 SPAG1 SPATA33 SPATS2 SPATS2L SPC24 SPDL1 SPDYA SPICE1 SPIDR SPINDOC SPON1 SPP1 SPRED1 SRD5A3 SREBF1 SREBF2 SREK1 SRGAP1 SRGAP3 SRGN SRI SRPK1 SRR SRRM4 SRSF10 SRSF4 SSH1 SSPN ST3GAL1 ST6GAL1 ST7 STAG1 STARD9 STAT3 STAT5A STAT5B STIL STIM1 STING1 STK24 STK32B STK4 STMN1 STOM STRN STX12 SUGP2 SUPT16H SUSD3 SUSD6 SUV39H2 SUZ12 SWT1 SYNE2 SYNGR2 SYT17 TACC3 TAF12 TAF1B TAF5L TANC1 TANK TBC1D1 TBC1D14 TBC1D2B TBC1D31 TBC1D5 TBC1D7 TBC1D8 TBXAS1 TCF19 TCF20 TDP1 TECR TESC TFDP1 TFDP2 TFR2 TFRC TGFBI TGFBR1 TGFBR2 THBD THOC3 TIAM1 TIMELESS TK1 TLR1 TLR2 TLR5 TM9SF4 TMBIM1 TMC6 TMCO4 TMCO6 TMEM106C TMEM107 TMEM108 TMEM116 TMEM143 TMEM14C TMEM161B TMEM163 TMEM165 TMEM176A TMEM176B TMEM237 TMEM245 TMEM65 TMEM71 TMEM94 TMPO TNFAIP3 TNFRSF11A TNFRSF1B TNFSF13B TONSL TOP6BL TOPBP1 TOPORS TPGS2 TPRG1 TPX2 TRAF2 TRAF3 TRAIP TRAPPC9 TRIB1 TRIO TRIOBP TRIP11 TRIP13 TRMT13 TRNAU1AP TRPM2 TRPM7 TSPAN14 TSPAN5 TTC21B TTC39C TTF2 TTI1 TTK TTL TTLL5 TUBA1B TUBB TUBB4B TUBGCP3 TUBGCP5 TYK2 TYMP TYMS TYROBP U2AF1 UBA2 UBAP2 UBE2H UBE2S UBE2T UBL3 UBR7 UBXN2A UBXN2B UFD1 UGCG UHRF1 UHRF2 UMPS UNC5C UNG UPF2 UQCC2 USP1 USP13 USP31 USP32 USP37 USP49 UST UTRN VAPB VASP VAV1 VAV2 VAV3 VCP VIM VKORC1L1 VPS13A VPS45 VPS50 VPS9D1 VRK1 VSIG10 VSIG4 WARS1 WDFY2 WDFY3 WDHD1 WDR62 WDR76 WDR90 WEE1 WLS WWC2 WWOX XPO1 XPR1 XRCC2 XRCC3 XRN2 XYLT1 YAF2 YBX3 YPEL1 YWHAG YWHAQ ZBTB46 ZC3H14 ZC3H7A ZC4H2 ZDHHC13 ZDHHC6 ZFP30 ZFP36 ZFP36L2 ZFYVE19 ZGRF1 ZHX2 ZMYM1 ZMYM4 ZMYND8 ZNF257 ZNF317 ZNF318 ZNF367 ZNF43 ZNF492 ZNF519 ZNF530 ZNF569 ZNF66 ZNF680 ZNF684 ZNF704 ZNF710 ZNF714 ZNF718 ZNF724 ZNF726 ZNF730 ZNF804A ZNF823 ZNF83 ZNF845 ZNF850 ZNF90 ZNF93 ZNG1F ZRANB3 ZSWIM9 ZWILCH ZWINT
